Paper: PMC4744874
Gene lists read by software from the paper's tables and supplementary files (Rummagene). Names were converted to human gene symbols, whatever the organism studied; row order is not kept.

Column: biores.2015.0044.nxml--Target_gene
Caption: cDNA Synthesis Kit (cat# K1642; Thermo Scientific). Each lineage primer sequence is provided in **Table 1**  qRT-PCR Primer Sequences for hMSC Lineage MarkersSPP1PPARGACTC1SOX9GAPDH
Genes (5): PPARG, ACTC1, SPP1, GAPDH, SOX9
